Paper: PMC11581227
Source: Rummagene, which extracts columns of genes from supplementary tables. Genes are given as human symbols even where the study used another organism, and not in the table's order.

Column: pone.0305365.s006.docx-2-S17; pone.0305365.s006.docx-2-S17_1; pone.0305365.s006.docx-2-S17_2
Genes (6): RPS20, RPS24, RPS19, RPS23, RPS18, RPS21
